Paper: PMC5019383 (part 1 of 2)
Source: Rummagene, which extracts columns of genes from supplementary tables. Genes are given as human symbols even where the study used another organism, and not in the table's order.

Column: pntd.0004965.s010.xlsx-humn-infect-noninfect-Gene_Symbol
Caption: also observed 140 dengue interacting human proteins associated with both infectious and non-infectious diseases (**S7 Dataset**)  Dengue virus interacting human proteins involved in both infectious and non-infectious diseases.This file contains the list of dengue virus interacting human proteins that are also involved in infectious and non-infectious diseases.(XLSX)  Click here for additional data file
Genes (140): ACTB, ACTG1, AKT1, ATF4, ATP6AP1, ATP6V0A1, ATP6V0B, ATP6V0C, ATP6V0D1, ATP6V0E1, ATP6V1B1, ATP6V1B2, ATP6V1C2, ATP6V1G2, ATP6V1G3, ATP6V1H, BAX, BBC3, BCL2, BCL2L1, BIRC2, BIRC3, BIRC5, C1QA, C1QB, C1S, C4A, C4B, C5, CAMK2B, CASP1, CASP3, CASP8, CASP9, CAV1, CBL, CBLB, CBLC, CCL2, CCL3, CCL5, CCR5, CD14, CD40LG, CD44, CDC20, CDC42, CDH1, CDK1, CEBPB, CHEK1, CLTB, CLTC, CTNNB1, CXCL8, DAXX, DDX3X, EGR1, EIF2AK2, EIF2AK3, EIF2S1, FAS, FASLG, FCGR3A, FLNA, FN1, FOS, FYN, GAB1, GSK3B, HBEGF, HLA-A, HLA-B, HLA-C, HLA-DRB1, HNRNPK, HSPA1A, HSPD1, ICAM1, IFNA1, IFNA2, IFNG, IL10, IL12A, IL12B, IL18, IL1B, IL2, IL4, IL6, IRF3, IRF7, IRF9, JAK3, JUN, KAT2B, LAMB1, LCK, MAPK1, MAPK11, MAPK14, MAPK3, MAPK8, MMP9, MYH14, MYH9, NFKB1, NFKB2, NFKBIA, NOS2, PIAS2, PML, PSMC1, PTGS2, RAB5A, RAC1, RELA, ROCK1, SDC1, SDC2, SLC25A5, SLC25A6, SLC2A1, SND1, SOCS1, SOCS3, SRC, STAT1, STAT3, SYK, TAP1, TLR2, TLR4, TNF, TP53, VDAC3, VIM, WASF2, XBP1, XIAP

Column: pntd.0004965.s004.xlsx-Human-gene-list-Gene_symbol
Caption: infection in at least 4 different publications in dengue infected cell lines or patients (**S1 Dataset**)  List of dengue viral interacting human proteins used for pathway analysis.List of dengue virus interacting human genes that are identified to: i) interact directly with viral proteins, ii) indirectly affect dengue infection and iii) are reported to be DEGs (consistently up or down regulated in dengue infection) in at least 4 different publications in dengue infected cell lines or patients. This list is used for subsequent pathway and disease analyses.(XLSX)  Click here for additional data file
Genes (995): ABCD3, ACACA, ACTA2, ACTB, ACTG1, ACTG2, ACTR2, ACY1, ADGRE2, ADH1B, ADM, ADRA1D, AFTPH, AGGF1, AHSG, AIFM1, AKAP1, AKAP8L, AKAP9, AKR7A3, AKT1, ALDH1L1, ALDH3A2, ALDH7A1, ALDOB, ALPK3, ALPL, AMBP, AMER1, AMPH, ANGPT1, ANGPT2, ANGPTL3, ANKHD1, ANKRD12, ANKRD50, ANLN, ANP32B, ANXA2, AP1B1, AP1M1, AP2A1, AP2B1, AP2M1, AP3B1, APBB1IP, APCS, APEH, APOA1, APOA2, APOB, APOE, APOH, ARF1, ARF4, ARF5, ARHGEF11, ARHGEF2, ARID2, ARL6IP5, ARNT, ARPC1B, ARPC3, ARRB1, ATAD3A, ATF3, ATF4, ATF6, ATG12, ATG5, ATP1A1, ATP2A2, ATP5F1B, ATP6AP1, ATP6AP2, ATP6V0A1, ATP6V0B, ATP6V0C, ATP6V0D1, ATP6V0E1, ATP6V1B1, ATP6V1B2, ATP6V1C2, ATP6V1G2, ATP6V1G3, ATP6V1H, AVPR1B, AXIN1, AXL, AZGP1, AZI2, BAAT, BAX, BBC3, BCKDHA, BCL2, BCL2A1, BCL2L1, BCL2L14, BDH1, BIRC2, BIRC3, BIRC5, BMS1, BOD1L1, BRAT1, BST2, BUB1, C1QA, C1QB, C1QTNF12, C1S, C4A, C4B, C4BPA, C5, CAD, CALCOCO2, CALR, CALU, CAMK1, CAMK2B, CAMLG, CANX, CAPRIN1, CAPZA2, CASP1, CASP3, CASP8, CASP9, CAT, CAV1, CBL, CBLB, CBLC, CBR1, CCAR2, CCDC66, CCDC88C, CCL2, CCL3, CCL4, CCL5, CCL8, CCNB2, CCNT1, CCR2, CCR5, CCR7, CCS, CD14, CD209, CD27, CD38, CD3G, CD4, CD40LG, CD44, CD59, CD83, CD8A, CD9, CDC20, CDC25A, CDC27, CDC42, CDC45, CDH1, CDH5, CDK1, CDK9, CDKN1C, CDKN3, CEBPB, CENPM, CENPQ, CEP135, CEP250, CEP55, CEP63, CES1, CFB, CFD, CFL1, CGNL1, CHEK1, CHI3L1, CHML, CHRNA2, CIB2, CIP2A, CISH, CKS2, CLDN1, CLEC5A, CLIC2, CLK1, CLTB, CLTC, CLU, CNOT1, CNOT2, COBLL1, COIL, COL12A1, COL18A1, COMMD1, COPB2, COPG2, COPS2, COQ8A, CORO1A, CRELD2, CRP, CSE1L, CSF2RB, CSNK1D, CSNK2A1, CST3, CTNNB1, CTNND1, CTSB, CTSD, CTSL, CTSS, CUL3, CUL7, CUTA, CXCL10, CXCL11, CXCL2, CXCL3, CXCL8, CXCL9, CXCR4, CYTIP, DAXX, DCST2, DCTN1, DCTN2, DCUN1D4, DDIT3, DDOST, DDX24, DDX3X, DDX5, DDX6, DEFB1, DENND1C, DERL2, DHCR7, DHFR, DHX15, DHX9, DIAPH1, DIAPH3, DIRAS2, DLG5, DLL1, DLL4, DNAAF5, DNM1, DNM2, DNTTIP2, DPM1, DRD4, DST, DYNC1H1, DYNLT1, EAF1, EAF2, EARS2, ECHDC1, ECI2, ECPAS, EDN1, EEA1, EEF1A1, EEF1B2, EEF1G, EGR1, EID1, EIF2A, EIF2AK1, EIF2AK2, EIF2AK3, EIF2S1, EIF3A, EIF4A1, EIF4B, EIF4G2, EIF5B, ELL2, ELP2, EMILIN1, ENG, ENO1, ENOX2, ENTPD5, EPAS1, EPN1, EPN2, EPS15, ERC1, ERLIN2, ERN1, ETNK2, EXO1, EXOC1, EXOC7, EXOSC9, F2, F2R, F3, F8, FABP5, FAF2, FAH, FAM184A, FAS, FASLG, FASN, FASTKD5, FCER1A, FCGR3A, FDFT1, FES, FGA, FGB, FH, FICD, FKBP11, FLNA, FLNB, FMR1, FN1, FOS, FUNDC1, FUNDC2, FYB1, FYN, G0S2, G3BP1, G3BP2, G6PD, GAB1, GALNT10, GANAB, GAPDH, GBF1, GBP1, GC, GCH1, GCLC, GCLM, GCN1, GET1, GGA1, GGH, GINS2, GLUL, GMNN, GMPPB, GOLGA2, GOLGB1, GORASP1, GPI, GPX2, GSK3B, GSX1, GTPBP4, H1-2, H2AC18, H2AC20, H2AX, H2BC1, H2BC12, H2BC21, H2BC3, H2BC5, H2BC9, H3-5, H3C14, H4C14, H4C16, H4C8, HACD3, HADH, HAUS4, HAVCR1, HAX1, HBA1, HBB, HBEGF, HEATR1, HERC5, HES4, HESX1, HIF1A, HIP1, HIP1R, HK2, HLA-A, HLA-B, HLA-C, HLA-DRB1, HMGB1, HMGCR, HMGCS1, HMGXB3, HMMR, HMOX1, HNRNPA1, HNRNPA2B1, HNRNPC, HNRNPF, HNRNPH1, HNRNPK, HOOK1, HP, HPN, HPSE, HPX, HRK, HRNR, HSD17B12, HSP90AA1, HSP90AB1, HSP90B1, HSPA1A, HSPA4, HSPA5, HSPA8, HSPB1, HSPD1, HTR2A, ICAM1, IDH2, IDO1, IFI16, IFI27, IFI44, IFI44L, IFI6, IFIH1, IFIT1, IFIT2, IFIT3, IFIT5, IFITM1, IFITM2, IFITM3, IFNA1, IFNA2, IFNB1, IFNG, IFNLR1, IGF2BP2, IGF2BP3, IKBKE, IL10, IL10RA, IL12A, IL12B, IL18, IL18RAP, IL1B, IL1RN, IL2, IL2RA, IL4, IL6, IL7, ILF2, ILF3, IMPDH2, IPO13, IPO4, IRF1, IRF3, IRF4, IRF7, IRF9, IRS2, ISG15, ISG20, ITGB3, ITIH3, ITM2C, ITSN2, JAK2, JAK3, JUN, JUP, KAT2B, KDELR1, KDR, KIF11, KIF17, KIF1B, KIF23, KLF4, KLRB1, KNG1, KNTC1, KPNA2, KPNA3, KPNB1, KRT8, KTN1, LAMB1, LAMP3, LCK, LCP2, LDLR, LGALS3BP, LGALS9, LILRB1, LMNA, LRIG3, LRRFIP1, LSM1, LSR, LUC7L3, LY6E, M6PR, MAD2L1, MAGED1, MAGED2, MAK, MAN1A1, MAOB, MAP1LC3A, MAP4K5, MAPK1, MAPK11, MAPK14, MAPK3, MAPK8, MAPK8IP2, MAPRE2, MATR3, MAVS, MBL2, MBP, MCM2, MCM4, MCM6, MFAP3L, MIF, MLPH, MMD, MMP2, MMP3, MMP9, MMS19, MPND, MPRIP, MRPL12, MRPS15, MS4A1, MT1H, MT1X, MT2A, MTERF4, MTF1, MTHFD1, MTHFD1L, MTOR, MUC2, MVD, MX1, MYBL2, MYCBP2, MYH14, MYH9, NAA35, NACA, NAP1L1, NAPA, NCAPG, NCAPG2, NCLN, NDC80, NECAB2, NEK6, NELL2, NF1, NFE2, NFE2L2, NFKB1, NFKB2, NFKBIA, NID1, NLRP2, NLRP3, NME3, NOC4L, NOS2, NOTCH4, NPR2, NQO1, NRBP1, NRG1, NRGN, NT5E, NUCKS1, NUCLEOLIN, NUMA1, NUMBL, NUP50, NUSAP1, OAS1, OAS2, OAS3, OASL, OCLN, OPHN1, OS9, OSM, OTOF, OXNAD1, OXSR1, PABPC1, PACSIN3, PAIP1, PALM2AKAP2, PARP1, PARP12, PCK2, PCLAF, PCM1, PCNA, PCNT, PCP4L1, PDCD5, PDCD6IP, PDIA2, PDIA3, PDIA4, PDIA5, PDIA6, PEBP1, PECAM1, PFKFB3, PGK1, PHF2, PHF20, PHGDH, PHLDB3, PHOSPHO2, PI3, PIAS1, PIAS2, PICK1, PIP4K2B, PIP5K1A, PKD1, PKIB, PKM, PKN3, PLA2G7, PLAT, PLEC, PLG, PLIN3, PLK3, PLS3, PLSCR1, PMAIP1, PML, PNLIPRP1, POLE2, PPIB, PPP1R15A, PPP2R2A, PRDX1, PRDX3, PRDX6, PRG4, PRKCD, PRKCE, PRKDC, PRKRA, PRMT5, PROC, PRR12, PSAP, PSMA8, PSMB9, PSMC1, PSMD1, PSME2, PSME3IP1, PTBP1, PTGER2, PTGER4, PTGS2, PTTG1, RAB11B, RAB18, RAB29, RAB3A, RAB3D, RAB5A, RAB8A, RAB8B, RAC1, RACGAP1, RACK1, RAI14, RBMX, RBP4, RCN2, REL, RELA, RELB, RELN, RFC4, RIGI, RILPL2, RIN2, RIPK1, RIPK2, RNASE1, RNASEK, RNASEL, RNASET2, RNF125, RNF213, ROCK1, RPL10, RPL11, RPL12, RPL13, RPL14, RPL17, RPL18, RPL18A, RPL19, RPL21, RPL23A, RPL24, RPL26, RPL27A, RPL31, RPL36, RPL5, RPL6, RPL7, RPLP0, RPN2, RPS13, RPS14, RPS15, RPS15A, RPS16, RPS18, RPS2, RPS23, RPS24, RPS25, RPS27, RPS27A, RPS3A, RPS4X, RPS5, RPS6, RPS7, RPS8, RPSA, RRM1, RRM2, RRP12, RSAD2, RTP4, RUFY3, RUVBL2, S100A6, S100A9, SAR1B, SAT1, SCARB1, SCLT1, SCMH1, SDC1, SDC2, SDCCAG8, SDF2L1, SEC31A, SEC61A1, SEC61B, SELE, SELENBP1, SELENOP, SERPIND1, SERPINE1, SERPING1, SERPINH1, SESN3, SFXN1, SHPK, SIAH2, SIGLEC11, SIK3, SIPA1, SIVA1, SKA2, SLC16A1, SLC1A5, SLC24A2, SLC25A1, SLC25A11, SLC25A13, SLC25A22, SLC25A23, SLC25A3, SLC25A5, SLC25A6, SLC2A1, SLC31A2, SLC35B1, SLC5A12, SLIRP, SMAD7, SMU1, SND1, SOCS1, SOCS3, SOD2, SP1, SP110, SPCS3, SPG7, SPHK1, SPP1, SPTAN1, SPTBN2, SPTLC1, SQSTM1, SRC, SRFBP1, SRSF11, SSB, SSR3, STAT1, STAT2, STAT3, STAU1, STING1, STK32B, STMN1, STYK1, SUGCT, SURF4, SYBU, SYK, SYNE1, SYNE2, SYNGR1, SYNJ1, SYNJ2, TAB2, TAF15, TAP1, TARBP2, TAX1BP1, TBK1, TBX20, TCF7L2, TCN2, TECR, TELO2, TESK1, TESK2, TF, TFPI, TGM2, THBD, THNSL1, TIA1, TIAL1, TIMD4, TIMM50, TIRAP, TJP1, TJP2, TKFC, TLR2, TLR3, TLR4, TLR6, TLR7, TMEM167B, TMF1, TMOD1, TNF, TNFRSF10B, TNFRSF17, TNFRSF9, TNFSF10, TNFSF13B, TNIP1, TOB1, TOM1L1, TOP2A, TOR3A, TP53, TP53BP2, TP73, TPD52, TPM4, TPX2, TRAF4, TRAFD1, TRAPPC10, TREM1, TRIM14, TRIM2, TRIM25, TRIM5, TRIM56, TRIM62, TRIM69, TRIP11, TRIP13, TSLIG1, TSPAN3, TTC1, TTC21B, TTK, TUBA1A, TUBA1C, TUBA4A, TUBB, TUBB2A, TUBB4B, TUBB6, TUBE1, TUBG1, TXNRD1, TYK2, TYMS, TYRO3, TYROBP, UACA, UAP1, UBE2C, UBE2E3, UBE2I, UBE2J1, UBE2L6, UBE2S, UBE3A, UBR4, UBXN2A, UGP2, UHMK1, USP10, USP13, USP14, USP18, USP9X, VCAM1, VCL, VDAC3, VEGFA, VEGFC, VIM, VPS11, VPS26C, VPS37A, VTN, WARS1, WASF2, WWC1, WWP1, XAF1, XBP1, XIAP, XPA, XPO1, XPO7, XPOT, XRN1, YBX1, YIPF6, ZAP70, ZBTB41, ZNF365, ZNF394, ZNF410, ZNF688, ZNF91, ZW10

Column: pntd.0004965.s004.xlsx-Human-gene-list-Unnamed_21
Genes (527): ABCD3, ACTA2, ACTB, ACTG1, ACTG2, ACY1, ADGRE2, ADH1B, ADRA1D, AFTPH, AGGF1, AHSG, AIFM1, AKAP1, AKAP8L, AKAP9, AKR7A3, AKT1, ALDH1L1, ALDH3A2, ALDH7A1, ALDOB, AMBP, AMER1, ANKHD1, ANKRD12, ANKRD50, ANP32B, ANXA2, AP1M1, AP3B1, APBB1IP, APCS, APEH, APOA1, APOA2, APOB, APOE, APOH, ARF1, ARF4, ARF5, ARHGEF11, ARHGEF2, ARID2, ARL6IP5, ARNT, ATAD3A, ATP1A1, ATP2A2, ATP5F1B, ATP6V0E1, AXIN1, AZGP1, AZI2, BAAT, BCKDHA, BCL2L14, BDH1, BIRC2, BMS1, BOD1L1, BRAT1, C1QA, C1QTNF12, C1S, C4A, C4B, C4BPA, CAD, CALCOCO2, CALR, CAMK2B, CAMLG, CANX, CAPRIN1, CAT, CAV1, CCAR2, CCDC66, CCDC88C, CCL5, CCNT1, CCS, CD14, CD209, CD38, CD3G, CD59, CDK1, CDK9, CENPQ, CEP135, CEP250, CEP63, CES1, CFL1, CGNL1, CHEK1, CHML, CIP2A, CLDN1, CLIC2, CLK1, CLU, CNOT1, COBLL1, COIL, COL12A1, COL18A1, COMMD1, COPG2, COPS2, COQ8A, CORO1A, CSE1L, CSNK2A1, CST3, CTNNB1, CTNND1, CTSB, CUL3, CUL7, CUTA, CXCL10, CXCL8, CYTIP, DAXX, DCTN1, DCTN2, DCUN1D4, DDX24, DDX3X, DDX5, DDX6, DENND1C, DERL2, DHCR7, DHX15, DHX9, DIRAS2, DNAAF5, DNM2, DNTTIP2, DPM1, DST, DYNC1H1, DYNLT1, EAF1, EAF2, EARS2, ECHDC1, ECI2, ECPAS, EEF1A1, EEF1B2, EEF1G, EID1, EIF2A, EIF4A1, EIF4G2, EMILIN1, ENO1, ENOX2, ENTPD5, ERC1, ERLIN2, EXOC1, EXOSC9, F2, F8, FAF2, FAH, FAM184A, FASN, FGA, FGB, FH, FLNA, FMR1, FN1, FUNDC1, FUNDC2, FYB1, G3BP1, G3BP2, GAB1, GAPDH, GBF1, GC, GCN1, GGA1, GOLGA2, GOLGB1, GPI, GPX2, GSK3B, GTPBP4, H2AC20, H2BC1, H2BC21, H2BC3, H3-5, H3C14, H4C16, H4C8, HACD3, HAUS4, HAX1, HBA1, HBB, HEATR1, HLA-B, HMGB1, HMGXB3, HMOX1, HNRNPA1, HNRNPA2B1, HNRNPC, HNRNPF, HNRNPK, HOOK1, HP, HPN, HPX, HRK, HSD17B12, HSP90AA1, HSP90AB1, HSPA1A, HSPA5, HSPA8, HSPB1, HSPD1, IFI16, IFIH1, IFNG, IGF2BP2, IKBKE, IL6, ILF2, ILF3, IMPDH2, IPO13, IPO4, IRF3, ITIH3, KAT2B, KDELR1, KIF17, KIF1B, KNG1, KNTC1, KPNA3, KPNB1, KRT8, KTN1, LAMB1, LCK, LMNA, LRRFIP1, LSM1, LSR, LUC7L3, M6PR, MAD2L1, MAGED2, MAOB, MAPK1, MAPRE2, MATR3, MAVS, MBL2, MBP, MFAP3L, MLPH, MMS19, MPND, MPRIP, MRPL12, MRPS15, MT2A, MTERF4, MTF1, MTHFD1, MTOR, MX1, MYCBP2, MYH14, MYH9, NAP1L1, NCAPG2, NCLN, NECAB2, NF1, NFKB1, NFKBIA, NID1, NLRP2, NME3, NOC4L, NOS2, NRBP1, NRGN, NUCKS1, NUCLEOLIN, NUMA1, NUMBL, NUP50, OS9, OXNAD1, OXSR1, PABPC1, PAIP1, PARP12, PCK2, PCM1, PCNT, PCP4L1, PDCD5, PDCD6IP, PDIA2, PDIA3, PDIA6, PEBP1, PGK1, PHGDH, PHLDB3, PIAS1, PIAS2, PKD1, PKM, PLEC, PLG, PLIN3, PLS3, PMAIP1, PRDX1, PRDX3, PRDX6, PRKCE, PRKDC, PRKRA, PRMT5, PSAP, PSMA8, PSMC1, PSMD1, PSME3IP1, PTBP1, RAB18, RAC1, RAI14, RBMX, RBP4, RCN2, RELA, RELN, RIGI, RILPL2, RNASET2, RNF125, RNF213, RPL10, RPL11, RPL12, RPL13, RPL14, RPL17, RPL18, RPL18A, RPL19, RPL21, RPL23A, RPL24, RPL26, RPL27A, RPL31, RPL36, RPL5, RPL6, RPL7, RPS13, RPS14, RPS15, RPS15A, RPS16, RPS18, RPS2, RPS23, RPS24, RPS25, RPS27, RPS27A, RPS3A, RPS4X, RPS5, RPS6, RPS7, RPS8, RPSA, RRP12, RSAD2, RUFY3, S100A6, S100A9, SAT1, SCLT1, SCMH1, SDCCAG8, SEC31A, SEC61A1, SELENOP, SERPIND1, SERPINE1, SERPINH1, SFXN1, SIAH2, SIK3, SIPA1, SIVA1, SKA2, SLC16A1, SLC1A5, SLC24A2, SLC25A1, SLC25A11, SLC25A13, SLC25A22, SLC25A3, SLC25A5, SLC25A6, SLIRP, SMU1, SND1, SPG7, SPHK1, SPTAN1, SPTBN2, SPTLC1, SRFBP1, SRSF11, SSB, STAT1, STAT2, STAT3, STING1, SUGCT, SURF4, SYBU, SYNE1, SYNE2, SYNGR1, TAB2, TAF15, TARBP2, TAX1BP1, TBK1, TCF7L2, TECR, TELO2, TESK1, TF, THNSL1, TIA1, TIAL1, TIMM50, TJP1, TLR2, TLR4, TLR6, TMEM167B, TMF1, TMOD1, TNF, TNFRSF10B, TNFRSF9, TNFSF10, TNIP1, TOB1, TOM1L1, TP53BP2, TP73, TRAF4, TRAFD1, TRIM2, TRIM25, TRIM62, TRIP11, TSLIG1, TSPAN3, TTC1, TTC21B, TUBA1A, TUBA1C, TUBA4A, TUBB, TUBB2A, TUBB4B, TUBB6, UACA, UBE2I, UBE3A, UBR4, UBXN2A, USP10, USP9X, VDAC3, VIM, VPS11, VPS26C, VPS37A, WWC1, WWP1, XPA, XPO1, XPO7, XPOT, XRN1, YBX1, YIPF6, ZAP70, ZNF365, ZNF394, ZNF410, ZNF688, ZW10

Column: pntd.0004965.s004.xlsx-Human-gene-list-Unnamed_24; pntd.0004965.s005.xlsx-Indirect-Interactions-Human_Gene_symbol
Genes (372): ACACA, ACTR2, ADM, AKT1, ALPK3, AMPH, ANGPT1, ANGPT2, ANGPTL3, ANLN, AP1B1, AP1M1, AP2A1, AP2B1, AP2M1, APOA1, APOE, ARPC1B, ARPC3, ARRB1, ATF6, ATG12, ATG5, ATP6AP1, ATP6AP2, ATP6V0A1, ATP6V0B, ATP6V0C, ATP6V0D1, ATP6V1B1, ATP6V1B2, ATP6V1C2, ATP6V1G2, ATP6V1G3, ATP6V1H, AVPR1B, AXL, BAX, BBC3, BCL2, BCL2L1, BST2, C5, CAMK1, CAPRIN1, CASP1, CASP3, CASP8, CASP9, CBL, CBLB, CBLC, CCL2, CCL3, CCL4, CCL5, CCR5, CCR7, CD14, CD4, CD8A, CD9, CDC27, CDC42, CDH1, CDH5, CDKN3, CEBPB, CFD, CHI3L1, CHRNA2, CIB2, CISH, CLEC5A, CLTB, CLTC, CNOT2, COPB2, CRP, CSF2RB, CSNK1D, CTSB, CTSD, CTSS, CXCL10, CXCL11, CXCL8, CXCL9, DCST2, DDIT3, DDX3X, DIAPH1, DIAPH3, DLL1, DLL4, DNM1, DNM2, DRD4, DST, EDN1, EEA1, EGR1, EIF2AK1, EIF2AK3, EIF2S1, EIF3A, EIF5B, ELP2, ENG, ENO1, EPAS1, EPN1, EPN2, EPS15, ERC1, ERN1, ETNK2, EXOC7, F2, F2R, F3, FAS, FASLG, FASTKD5, FCGR3A, FDFT1, FES, FH, FLNB, FOS, FYN, G3BP1, G3BP2, G6PD, GALNT10, GANAB, GBP1, GCH1, GCLC, GCLM, GORASP1, GSX1, HAVCR1, HIF1A, HIP1, HIP1R, HK2, HLA-A, HLA-B, HLA-DRB1, HMGB1, HMGCR, HMGCS1, HMOX1, HNRNPH1, HPSE, HPX, HRNR, HSP90AA1, HSPA4, HSPA5, HSPD1, HTR2A, ICAM1, IDO1, IFI6, IFIH1, IFIT1, IFIT2, IFIT3, IFIT5, IFITM1, IFITM2, IFITM3, IFNA1, IFNA2, IFNB1, IFNG, IFNLR1, IL10, IL10RA, IL12A, IL12B, IL18, IL18RAP, IL1B, IL2, IL2RA, IL4, IL6, IL7, IRF1, IRF3, IRF7, IRF9, ISG15, ITGB3, ITSN2, JAK2, JAK3, JUN, KDR, LCP2, LDLR, LGALS9, LILRB1, LRIG3, MAK, MAP1LC3A, MAP4K5, MAPK1, MAPK11, MAPK14, MAPK3, MAPK8, MAPK8IP2, MIF, MMP2, MMP3, MMP9, MUC2, MVD, MX1, NAA35, NACA, NAPA, NEK6, NFE2L2, NFKB1, NFKB2, NFKBIA, NLRP3, NOS2, NOTCH4, NPR2, NQO1, NRG1, NT5E, OAS1, OAS3, OASL, OCLN, OPHN1, OSM, PACSIN3, PARP1, PDIA2, PDIA3, PECAM1, PFKFB3, PHF2, PHF20, PHOSPHO2, PIAS1, PICK1, PIP4K2B, PIP5K1A, PKIB, PKN3, PLA2G7, PLAT, PLIN3, PLK3, PMAIP1, PML, PNLIPRP1, PPP1R15A, PPP2R2A, PRG4, PRKCD, PRKDC, PRKRA, PROC, PRR12, PSMB9, PTGER2, PTGER4, PTGS2, RAB11B, RAB29, RAB3A, RAB3D, RAB5A, RAB8A, RAB8B, RAC1, RACK1, REL, RELA, RELB, RIGI, RIPK1, RIPK2, RNASEK, RNASEL, ROCK1, RPSA, RSAD2, SCARB1, SDC2, SEC61B, SELE, SERPINE1, SHPK, SIK3, SLC2A1, SLC5A12, SMAD7, SOCS1, SOCS3, SOD2, SP1, SPHK1, SPP1, SQSTM1, SRC, STAT1, STAT2, STAT3, STAU1, STK32B, STMN1, STYK1, SYK, SYNGR1, SYNJ1, SYNJ2, TAP1, TBX20, TESK2, TF, TFPI, THBD, TIMD4, TIRAP, TJP1, TJP2, TKFC, TLR2, TLR3, TLR4, TLR6, TNF, TNFRSF9, TNFSF10, TNFSF13B, TP53, TRAPPC10, TREM1, TRIM56, TTK, TUBE1, TXNRD1, TYK2, TYRO3, TYROBP, UBE2E3, UGP2, UHMK1, USP13, USP14, VCAM1, VEGFA, VEGFC, VIM, VTN, WASF2, XAF1, XBP1, XIAP, ZBTB41, ZNF91

Column: pntd.0004965.s008.xlsx-Enriched-Infect-Disease-pathway-Unnamed_7
Caption: the bacterial, viral and parasitic category as given in the KEGG database using WebGestalt (**S5 Dataset**)  Enriched infectious disease KEGG pathways associated with dengue virus interacting proteins.The infectious diseases of the bacterial, viral and parasitic category enriched in dengue virus interacting proteins using WebGestalt. Only pathways that have 3 and more dengue virus interacting proteins and an adj p-value of ≤ 0.01 are selected.(XLSX)  Click here for additional data file
Genes (256): ACTB, ACTG1, AKAP8L, AKT1, APOA1, ARF1, ARHGEF2, ARPC1B, ARPC3, ATF3, ATF4, ATG5, ATP6AP1, ATP6V0A1, ATP6V0B, ATP6V0C, ATP6V0D1, ATP6V0E1, ATP6V1B1, ATP6V1B2, ATP6V1C2, ATP6V1G2, ATP6V1G3, ATP6V1H, BAX, BBC3, BCL2, BCL2L1, BIRC2, BIRC3, BIRC5, C1QA, C1QB, C1S, C4A, C4B, C4BPA, C5, CALR, CAMK2B, CANX, CASP1, CASP3, CASP8, CASP9, CAV1, CBL, CBLB, CBLC, CCL2, CCL3, CCL4, CCL5, CCNB2, CCR5, CD14, CD209, CD38, CD3G, CD40LG, CD44, CDC20, CDC27, CDC42, CDH1, CDK1, CEBPB, CFB, CFD, CFL1, CHEK1, CLDN1, CLK1, CLTB, CLTC, CORO1A, CSNK2A1, CTNNB1, CTSD, CTSS, CXCL10, CXCL2, CXCL3, CXCL8, DAXX, DDX3X, DIAPH1, DNM1, DNM2, DYNC1H1, EEA1, EEF1A1, EEF1G, EGR1, EIF2AK1, EIF2AK2, EIF2AK3, EIF2S1, FAS, FASLG, FCGR3A, FLNA, FN1, FOS, FYN, GAB1, GSK3B, HBA1, HBB, HBEGF, HLA-A, HLA-B, HLA-C, HLA-DRB1, HNRNPK, HSPA1A, HSPA8, HSPB1, HSPD1, ICAM1, IDO1, IFIH1, IFIT1, IFNA1, IFNA2, IFNB1, IFNG, IKBKE, IL10, IL10RA, IL12A, IL12B, IL18, IL1B, IL2, IL2RA, IL4, IL6, IRF1, IRF3, IRF7, IRF9, JAK2, JAK3, JUN, KAT2B, KDELR1, KLRB1, KPNA2, LAMB1, LCK, LDLR, MAD2L1, MAPK1, MAPK11, MAPK14, MAPK3, MAPK8, MAVS, MBL2, MMP9, MUC2, MX1, MYBL2, MYH14, MYH9, NFKB1, NFKB2, NFKBIA, NLRP3, NOS2, NUCLEOLIN, OAS1, OAS2, OAS3, OCLN, PCNA, PDIA4, PECAM1, PIAS1, PIAS2, PKN3, PLG, PLK3, PML, POLE2, PPP2R2A, PSMC1, PSMD1, PTGS2, PTTG1, RAB5A, RAC1, RACK1, RELA, RELB, RIGI, RIPK1, RIPK2, RNASEL, ROCK1, RSAD2, SAR1B, SCARB1, SDC1, SDC2, SEC61A1, SEC61B, SELE, SERPINE1, SERPING1, SLC25A5, SLC25A6, SLC2A1, SND1, SOCS1, SOCS3, SPHK1, SRC, STAT1, STAT2, STAT3, SYK, TAB2, TAP1, TBK1, TIRAP, TJP1, TJP2, TLR2, TLR3, TLR4, TLR6, TLR7, TNF, TNFRSF10B, TNFSF10, TP53, TP73, TRIM25, TUBA1A, TUBA1C, TUBA4A, TUBB, TUBB2A, TUBB4B, TUBB6, TYK2, VCAM1, VCL, VDAC3, VIM, WASF2, XBP1, XIAP, XPO1
